Gene lists read by software from the paper's tables and supplementary files (Rummagene). Names were converted to human gene symbols, whatever the organism studied; row order is not kept.

Genes (6): ASL, NAGS, ASS1, OTC, ARG1, CPS1
Column: v1.xml-Table_2-Gene

Paper: PMC5811332
